Paper: PMC11295574 (part 13 of 13)
Gene lists read by software from the paper's tables and supplementary files (Rummagene). Names were converted to human gene symbols, whatever the organism studied; row order is not kept.

Column: mmc3.xlsx-Table_S3-Unnamed_74
Genes (1245): A4GALT, AASS, ABCA1, ABCA10, ABCA4, ABCA8, ABCA9, ABCC6, ABI3BP, ABL1, ABRAXAS1, ACACB, ACADL, ACCS, ACKR3, ACOD1, ACOT11, ACOT12, ACOX2, ACP5, ACSF2, ACSM1, ACSM3, ACSS1, ACSS3, ACTC1, ACTG2, ACY3, ADAM12, ADAM33, ADAMTS1, ADAMTS12, ADAMTS15, ADAMTS17, ADAMTS2, ADAMTS9, ADAMTSL4, ADCY3, ADCY5, ADD3, ADGRA2, ADGRD1, ADH1B, ADHFE1, ADM, ADORA2B, AEBP1, AFAP1L1, AGBL2, AGMO, AGR3, AGTR1, AGTRAP, AHNAK, AIFM3, AIRE, AKAP12, AKAP13, AKR1C2, ALDH1A2, ALDH1A3, ALDH1L1, ALDH3A2, ALDH3B1, ALDH3B2, ALDH7A1, ALPK1, ALPK2, ALPL, ALX1, ALX3, ALX4, AMOTL1, AMPD1, ANGPT1, ANGPT2, ANGPTL7, ANGPTL8, ANKRD33B, ANKRD62, ANO2, ANO6, ANO9, ANTXR2, ANXA1, ANXA2, ANXA2R, ANXA5, ANXA9, AOX1, APOB, APOBEC3D, APOD, APOL1, APOL2, APOL3, APOL4, APOL6, APOLD1, AQP3, AQP7, ARHGAP10, ARHGAP24, ARHGAP28, ARHGAP29, ARHGAP42, ARHGAP6, ARHGEF28, ARHGEF35, ARHGEF37, ARHGEF5, ARL11, ARSD, ARSG, ART5, ASAP3, ASB9, ASIP, ASPN, ASS1, ATOH8, ATP10D, ATP1A2, ATP1B3, AXL, B3GNT9, BBS5, BCAT2, BCKDHB, BCL6, BCO2, BDH2, BGN, BHLHE40, BHMT2, BICC1, BIK, BIRC3, BIRC7, BLID, BMF, BMP2, BMP4, BMP5, BMP6, BMP8A, BNC2, BOC, BORCS7, BPI, BSND, BST1, BTBD19, BTG4, C16orf89, C16orf95, C1QTNF1, C1QTNF7, C1R, C1RL, C1S, C1orf167, C1orf54, C20orf144, C20orf173, C2orf66, C5AR2, C7, C7orf33, C8G, C8orf74, C9, CAB39L, CABLES1, CALD1, CALHM5, CAPN8, CAPN9, CAPZB, CARD10, CARD6, CASP10, CASP4, CASP8, CATIP, CATSPERT, CAVIN1, CAVIN3, CBLN3, CCDC102A, CCDC159, CCDC17, CCDC68, CCDC8, CCDC80, CCDC87, CCL2, CCL26, CCL28, CCN1, CCN4, CCND1, CCR9, CD248, CD4, CD44, CD7, CD99, CDC14A, CDC20, CDC20B, CDC42BPG, CDC42EP5, CDC50B, CDH11, CDH23, CDH5, CDK2, CDNF, CDV3, CEACAM19, CEBPD, CELA1, CEMIP, CENPP, CES1, CFAP300, CFAP44, CFH, CFHR2, CFI, CGNL1, CHEK2, CHODL, CHP2, CHST15, CHSY1, CIMAP1B, CIMIP2B, CIMIP4, CLCC1, CLCN2, CLDN11, CLEC11A, CLEC1A, CLEC2B, CLEC4E, CLIC3, CLIC4, CLIC6, CLYBL, CMBL, CMKLR1, CMKLR2, CMSS1, CNGA3, CNN2, CNTLN, COBLL1, COL11A1, COL13A1, COL14A1, COL15A1, COL16A1, COL18A1, COL1A1, COL1A2, COL21A1, COL23A1, COL27A1, COL2A1, COL3A1, COL4A1, COL4A2, COL4A5, COL4A6, COL5A1, COL5A2, COL6A1, COL6A2, COL6A3, COL7A1, COL8A1, COL8A2, COLEC12, COPZ2, CPA4, CPAMD8, CPEB2, CPED1, CPLX4, CPNE9, CPQ, CPT1A, CPXM1, CPXM2, CR1, CRABP1, CRACR2B, CREB3L2, CREB3L4, CREM, CRISPLD2, CROCC2, CRYBA4, CRYGN, CRYZ, CSF1, CSNK1A1L, CTH, CTSL, CUBN, CXCL1, CXCL12, CXCL8, CYBRD1, CYP11A1, CYP1B1, CYP26B1, CYP2B6, CYP2F1, CYP39A1, CYP3A5, CYP4A11, CYP4B1, CYSLTR1, CYTL1, DAB2, DACT2, DCDC1, DCDC2, DCDC2C, DCN, DCST2, DDR2, DDX43, DDX60, DDX60L, DEFB124, DENND2B, DENND2C, DES, DHRS3, DMKN, DNAH14, DNASE1L3, DNMBP, DOCK6, DPPA4, DPRX, DRAM1, DRC12, DSC3, DSE, DSG2, DSP, DTX3L, DUOX2, DUSP1, DZIP1L, E2F2, EBF1, EBF2, EBF3, ECHDC2, ECHDC3, ECM2, EDA, EDN3, EFCAB9, EFCC1, EFEMP1, EFEMP2, EFS, EGFLAM, EHF, EIF3C, ELF1, ELN, EMILIN1, EMILIN2, EMILIN3, EMP1, ENOSF1, ENPEP, ENPP6, EPHA7, EPHX1, EPHX2, EPS8L2, EPSTI1, ERAP2, ERBB2, ERRFI1, ESM1, EVC, EVC2, EYA1, EYA2, F10, F11, F13A1, F2RL3, F3, FABP1, FAM111A, FAM114A1, FAM180A, FAM187B, FAM20A, FAM43A, FAM91A1, FANCC, FAP, FBLN1, FBLN2, FBLN5, FBN1, FBXL7, FBXO24, FCGRT, FER1L6, FES, FGD6, FGF10, FGFR1, FGFR2, FGL2, FHIP1A, FHL2, FILIP1, FILIP1L, FKBP10, FKBP5, FLRT2, FLVCR2, FMO1, FMO2, FMO4, FMOD, FN1, FNDC3B, FOLR1, FOS, FOSL2, FOXB1, FOXC1, FOXC2, FOXD1, FOXD2, FOXF2, FOXL1, FOXP1, FOXP2, FRMD6, FRMD7, FRRS1, FRZB, FSTL1, FUT6, FYCO1, FZD2, FZD6, FZD7, GABPB2, GABRE, GADD45B, GALM, GALR3, GAS1, GASK1A, GATA1, GATA6, GBP1, GBP2, GBP3, GBX1, GCGR, GCM1, GDF15, GEM, GGT5, GHR, GJB2, GJB6, GJC3, GK5, GLI1, GLI2, GLI3, GLT8D2, GMDS, GMPR, GNG11, GNGT2, GNRH1, GPC3, GPC4, GPNMB, GPR143, GPR157, GPR20, GPR78, GPR83, GPRC5A, GPRC5C, GPX3, GPX8, GRAMD2A, GRAMD2B, GREB1, GRK5, GRTP1, GSDMD, GSN, GSTM5, GUCY2F, GYPC, HAAO, HBA2, HBB, HCAR1, HELZ2, HEMGN, HEPH, HHAT, HIC1, HIF3A, HK2, HLF, HMCN1, HOXB2, HOXD3, HRH4, HSD17B1, HSD17B14, HSD3B7, HSPA12B, HSPG2, HTRA3, HTRA4, HVCN1, HYI, HYKK, ICAM1, IFI44L, IFITM2, IFITM3, IGDCC4, IGF2, IGF2BP2, IGF2R, IGFBP4, IGFBP6, IGFN1, IGLL5, IGSF23, IHO1, IL12A, IL15, IL17RC, IL18, IL18R1, IL1R1, IL1RN, IL22RA1, IL2RB, IL2RG, IL34, IL40, IL4R, IL6, IL6R, INSL5, INSRR, IRF1, IRF4, IRF7, IRS4, IRX2, ISLR, ISM1, ITGA1, ITGA10, ITGA11, ITGA5, ITGA8, ITGBL1, ITIH1, ITIH2, ITIH4, ITIH5, ITPRIPL1, JAM3, JAML, JUNB, KANK2, KANSL1L, KAZALD1, KCNE4, KCNJ13, KCNK17, KCNK2, KCNT2, KCTD9, KDR, KIAA1210, KIAA1614, KIAA1671, KIAA1755, KLF15, KLF4, KLF5, KLF9, KLHL30, KLHL33, KLKB1, KREMEN1, KRT18, KRT19, KRT33B, KRT7, KRTDAP, LAMA2, LAMA4, LAMB1, LAMB2, LAMC3, LATS2, LCAT, LCN12, LCNL1, LDLRAD3, LDLRAP1, LEF1, LEPR, LGALS12, LGALS3, LGR4, LHCGR, LHFPL2, LHFPL6, LIF, LMNTD1, LMOD1, LMX1A, LMX1B, LONRF3, LOXL1, LOXL2, LOXL4, LPAR1, LPAR3, LPAR4, LPP, LRCOL1, LRIG3, LRP1, LRRC17, LRRC71, LRRC8E, LRRIQ4, LRRN4CL, LTBP2, LTBR, LTF, LUM, LYPLAL1, MAB21L1, MAFF, MAMDC2, MAML2, MAN1C1, MAP3K20, MAP7D3, MAPK4, MARCO, MARVELD3, MAT1A, MBOAT1, MCC, MCOLN3, MDFI, MDFIC, MEFV, MEGF10, MEGF6, MEI4, MEOX2, MEP1A, MET, METRNL, METTL24, MFAP2, MFAP4, MGMT, MGP, MID1, MIS18BP1, MIXL1, MLPH, MMP14, MMP19, MMP2, MMP21, MMP3, MMP7, MOV10, MOV10L1, MPZL2, MPZL3, MR1, MRC2, MRGPRF, MRO, MROH2B, MSI2, MSX1, MTAP, MTMR2, MUC4, MUSK, MVP, MX1, MXRA5, MXRA8, MYBPC2, MYH6, MYL9, MYO10, MYO15B, MYOF, MYOZ1, MYRFL, NAA11, NAALADL1, NAT1, NCOA1, NET1, NFATC4, NFE2, NFIL3, NFKB2, NFKBIZ, NGDN, NGF, NGFR, NHSL2, NIBAN1, NIBAN2, NID1, NID2, NKD1, NKG7, NKX6-1, NLRP11, NOD1, NOL3, NOP9, NOTCH2, NPIPB9, NR2F1, NR2F2, NTF3, NTRK1, NUAK2, NUPR1, NXN, ODAD2, OGN, OLAH, OLFM4, OLFML1, OLFML2A, OLFML2B, OLFML3, OMD, OPTC, OR7A5, OSMR, OSR1, OTOP3, OTOS, OXER1, OXGR1, OXT, PABPC4L, PADI1, PALS2, PAMR1, PAPLN, PAQR5, PARD3, PARD3B, PARD6G, PARP10, PARP12, PARP14, PARP4, PARP9, PATJ, PATL2, PAWR, PAX3, PBOV1, PC, PCCA, PCOLCE, PDE5A, PDGFRB, PDGFRL, PDILT, PDK1, PDLIM1, PDLIM7, PDPN, PDZRN3, PEAR1, PER1, PERP, PES1, PGGHG, PGR, PHACTR2, PHLDA1, PHLDB2, PHYKPL, PI16, PIAS1, PIEZO1, PKDCC, PKP2, PLA2R1, PLAAT2, PLAAT4, PLAU, PLCB4, PLCD1, PLCD4, PLCZ1, PLD1, PLEKHA2, PLEKHA4, PLEKHG1, PLEKHG4B, PLEKHH2, PLSCR4, PLTP, PODN, POF1B, PPFIBP1, PPIC, PPM1H, PPP1CB, PPP1R13L, PPP1R1B, PPP1R3B, PRDM5, PRDM6, PRDM9, PRELP, PRF1, PRH2, PRKAG2, PRKCA, PRKCH, PRLR, PRODH, PROK1, PROS1, PROSER2, PRRX1, PRRX2, PRSS57, PTER, PTF1A, PTGDR, PTGDS, PTGER2, PTGER4, PTGFR, PTGIR, PTK7, PTN, PTPN13, PVR, PXN, PYROXD2, QPRT, RAB3IL1, RAD51B, RADIL, RAI14, RAMP1, RANBP3L, RARRES2, RASEF, RASSF9, RBM43, RBMS1, RBMS3, RBP5, RBPMS, RCN3, RDH10, RDH16, RELB, RGL3, RGN, RGPD3, RGS22, RHBDF1, RHOD, RIPK4, RIPOR3, RNF183, RNF212, RNF43, ROR2, RORA, RRAS, RREB1, RSPO2, RTP4, S100A10, S100A11, S100A4, S1PR3, SALL4, SAMD11, SAMD9L, SARDH, SASH1, SAT1, SAXO1, SCARA5, SCN4A, SCNN1A, SCNN1B, SCPPPQ1, SDC2, SEC14L6, SEC24D, SELENBP1, SELENOV, SELL, SEMA3C, SEMA3D, SERPINB1, SERPIND1, SERPINE1, SERPING1, SERTM2, SESN1, SFRP2, SGCA, SH2D2A, SH3BP5, SH3D19, SH3RF1, SHOX, SIDT1, SIGLEC7, SIK1, SIRAL2, SIX1, SIX5, SLAMF1, SLC10A6, SLC13A3, SLC13A4, SLC16A11, SLC16A12, SLC16A6, SLC1A3, SLC20A2, SLC22A2, SLC22A23, SLC22A3, SLC22A6, SLC22A8, SLC25A2, SLC25A43, SLC25A45, SLC26A5, SLC26A7, SLC2A10, SLC2A12, SLC2A4, SLC2A4RG, SLC30A10, SLC38A2, SLC38A4, SLC41A1, SLC43A1, SLC47A1, SLC49A3, SLC4A11, SLC5A5, SLC6A12, SLC6A13, SLC6A16, SLC6A19, SLC6A20, SLC6A4, SLC7A11, SLC7A2, SLCO1A2, SLFN11, SLFN12, SLPI, SMAD3, SMAD6, SMAGP, SMCO2, SMG6, SMIM7, SMO, SMPD2, SMR3B, SMTNL2, SNCAIP, SNED1, SNTA1, SNTB1, SNTG2, SNX21, SNX33, SOCS1, SOCS3, SOD3, SOX7, SP100, SP110, SP140L, SPAG17, SPAG4, SPARC, SPATA18, SPATA6, SPC24, SPHK1, SPICE1, SPSB1, SPTLC3, SQOR, SRPX, SRPX2, SSC5D, STAT3, STAT6, STC1, STEAP3, STEAP4, STING1, STK24, STK3, STK33, STK38, STN1, STRA6, SUCLG2, SUFU, SULT1C2, SULT1C4, SULT1E1, SVIL, SYDE1, SYDE2, SYNE2, SYNPO2, SYTL4, TAB2, TACC1, TANK, TAS2R1, TAS2R5, TBC1D8, TBC1D8B, TBX15, TBX18, TBX20, TC2N, TCEA3, TCF7L1, TCF7L2, TCIM, TCIRG1, TCN2, TDRD10, TDRD15, TDRP, TEAD2, TEAD3, TENT5A, TENT5C, TES, TFAP2A, TFAP2C, TFPI, TFPI2, TGFBR2, TGFBR3, THBS1, THBS2, THNSL2, THPO, THSD4, TIMP1, TIMP3, TIPARP, TLCD2, TLE1, TLN2, TLR3, TLR4, TM4SF1, TMCO4, TMEM100, TMEM132C, TMEM150A, TMEM200B, TMEM253, TMEM255B, TMEM37, TMEM45A, TMEM45B, TMEM71, TMIGD1, TMOD1, TMOD3, TMPRSS2, TNFAIP3, TNFAIP8, TNFRSF11B, TNFRSF14, TNFRSF18, TNFRSF19, TNFRSF1A, TNMD, TNNT2, TNNT3, TNS1, TNS2, TOMM20L, TP53I11, TP63, TPM1, TPM2, TPPP2, TRABD2B, TRAM2, TRDN, TRIM21, TRIM22, TRIM5, TRIM56, TRIM60, TRIP10, TRIP6, TRPM3, TRPM5, TRPV4, TSKS, TSKU, TSPAN18, TSPAN32, TSPAN4, TSPAN6, TTC12, TTC23, TTC38, TTLL10, TTLL8, TTR, TUBB6, TULP1, TWIST1, TWIST2, TXLNB, UACA, UAP1, UBA7, UBL4B, UCMA, UGT3A2, UNC5CL, UNC93A, UPK3A, USH1C, USP53, VAMP5, VCAM1, VCL, VGLL3, VGLL4, VIM, VIT, VSIG10L, VSTM4, WBP1L, WDR86, WEE1, WFDC8, WFIKKN2, WHRN, WIPF1, WIPI1, WNK4, WNT11, WNT3A, WNT4, WNT5A, WNT6, WNT9A, WWOX, WWTR1, XAF1, XG, XKR3, XPNPEP2, YAP1, YBX3, ZBTB16, ZCCHC24, ZEB1, ZFHX3, ZFP36, ZHX2, ZIC1, ZIC2, ZIC3, ZIC4, ZIC5, ZMYND15, ZNF19, ZNF420, ZNF423, ZNF559, ZNF580, ZNF600, ZNF648, ZNF676, ZNF728, ZNF99

Column: mmc3.xlsx-Table_S16-Table_S16_Abbreviations_used_for_cell_labelling_by_Herring_et_al_PMID_36318921
Genes (47): ABI3BP, ADAMTSL1, ADGRG6, B3GAT2, BRINP3, CALB1, CCK, CHRM2, CLDN5, CNR1, CRH, CSMD1, CUX2, DPP6, GFAP, HS3ST3A1, HTR2C, ID2, KIRREL3, LAMP5, LRRK1, MBP, MET, MME, NDNF, NOS1, NPY, NTNG2, PCDH20, PDGFRB, PRSS12, RELN, RORB, SCUBE1, SCUBE3, SLC1A2, SORCS1, SST, STK32A, SULF1, SYT6, TBX18, TH, THEMIS, TLE4, VIP, WFDC2
